Paper: PMC11374146
Source: Rummagene, which extracts columns of genes from supplementary tables. Genes are given as human symbols even where the study used another organism, and not in the table's order.

Column: ijmm-54-05-05415.nxml-Table_III-Node
Genes (6): BUB1, NCAPG, CCNB1, STAT1, CDK1, CCNA2
